Source: Rummagene, which extracts columns of genes from supplementary tables. Genes are given as human symbols even where the study used another organism, and not in the table's order.

Genes (9): ASAP3 GAS6 FDFT1 LIPG TTC39B ABCA1 LIPC MYO1H MLXIPL
Column: 394_2024_3560_MOESM1_ESM.docx-0-Gene

Genes (18): BPTF KLB STX1A GALNT2 TP53BP1 PEMT ASAP3 MYO1H SLCO1B1 PDXDC1 PLG LIPC LIPG PCIF1 E2F3 GCK CRTAC1 RASA3
Column: 394_2024_3560_MOESM1_ESM.docx-1-Gene

Genes (12): TMED6 DOCK6 ANKS1A ABCA1 FRK LIPC ABCB11 GAS6 TTC39B ASAP3 LIPG MLXIPL
Column: 394_2024_3560_MOESM1_ESM.docx-2-Gene

Paper: PMC11668845
